Source: Rummagene, which extracts columns of genes from supplementary tables. Genes are given as human symbols even where the study used another organism, and not in the table's order.

Genes (8): FBXW7 KRAS PIK3CA TP53 PTEN SMAD4 BRAF APC
Column: 12885_2020_Article_6913.nxml--Gene_mutation
Caption: 42 tumors were defined as MMR- deficient based on the results of immunochemical stain. 2**3**  The association between genes mutation with MSI status of CRC with and without mucinous componentsMMR-deficient (n = 23)KRASBRAFAPCTP53PIK3CASMAD4PTENFBXW7

Paper: PMC7206795
